Paper: PMC10769826
Gene lists read by software from the paper's tables and supplementary files (Rummagene). Names were converted to human gene symbols, whatever the organism studied; row order is not kept.

Column: pnas.2310685120.sapp.pdf-2-Unnamed_0
Genes (11): AKAP12, CCDC6, CTNNA1, GJA1, HMGA2, LMNA, NES, RBM10, SORBS3, TMPO, VASP

Column: pnas.2310685120.sapp.pdf-3-Unnamed_0
Genes (5): GJA1, LBR, NES, STAT3, TMPO
